Paper: PMC12333337
Gene lists read by software from the paper's tables and supplementary files (Rummagene). Names were converted to human gene symbols, whatever the organism studied; row order is not kept.

Column: jf5c06423.nxml-3-Unnamed_0
Genes (7): IL6 IL2 IL3 IL4 IL5 IL10 IL9
